Paper: PMC7528108
Source: Rummagene, which extracts columns of genes from supplementary tables. Genes are given as human symbols even where the study used another organism, and not in the table's order.

Column: 41467_2020_18581_MOESM7_ESM.txt--GeneName
Caption: Supplementary Data 5
Genes (214): DPH5, BGN, LONRF3, GPR34, PIN4, TRO, GEMIN8, FAM234A, ZNF75D, KLF8, CAPN13, MAGEH1, RBBP7, IGBP1, ZNF626, SSR4, ZNF286A, GLA, NDUFC2-KCTD14, TCEAL7, POF1B, GAST, DNAAF19, CHURC1-FNTB, MOSPD2, TAF9B, PIGA, FHL1, PTCHD1, ARMCX4, MAOB, LAMP2, SPIB, TAB3, SRPX2, ZNF81, TMED7-TICAM2, BEX5, PLEKHG2, EDA, FAM3A, HS6ST2, PNPLA4, FAM47E, DIPK2B, SDHD, POLR2J2, SLC24A2, FAM50A, A1CF, PNMA3, ARAF, KLHL1, TENM1, USP11, TSGA13, HDAC6, TMEM47, MAGEE1, FANCB, WDR45, OLIG3, PUDP, SYCP3, GPRASP1, NDUFB8, ZNF674, TRAPPC2, BCLAF3, ZNF709, MAP3K15, PRR5-ARHGAP8, STARD8, SATL1, THOC2, TAP2, FGB, OGT, APOO, MAGEE2, ARMCX6, GAB3, MECP2, ARR3, SEPTIN6, PRORP, IDH3G, GNL3L, BEX2, STEEP1, SPIN2B, MICOS10-NBL1, ST20-MTHFS, TMLHE, RNF103-CHMP3, DNASE1L1, PLS3, ZRSR2, SHPK, DNAJC25-GNG10, SYTL5, ITM2A, NKAP, ERICH3, GRIPAP1, RNF113A, C11orf71, RGN, NME2, F8, AIFM1, IRAK1, RPS10-NUDT3, SLITRK2, DND1, IER3IP1, ITGB3, MRPS17, CACNA1F, AKAIN1, EIF1AX, MXRA5, SLC16A2, RTL8B, HNRNPH3, YIPF6, BRCC3, CACNG5, ARSH, TUBB3, PRICKLE3, RPS6KA6, FTSJ1, NLGN4X, TRMT2B, PAGR1, PMF1-BGLAP, CNTNAP5, IGFL4, LY75-CD302, ACMSD, PDHA1, RPL17-C18orf32, IGSF1, OFD1, SYTL4, IDI2, YY2, DRP2, PNMA6A, SERPINA4, KCND1, FAM156B, RBMX, FAAH2, RAB40A, RPL10, IL13RA2, CASR, ARHGEF6, ZNF177, APOOL, TMEM187, ADGRG2, TMEM255A, TVP23C-CDRT4, SLC9A7, JMJD7-PLA2G4B, MORF4L2, SLITRK4, TCEAL6, NEUROD1, ASB11, ASB3, ARPIN-AP3S2, PLP2, SLC25A43, AR, TCEAL2, ACOT9, BCAP31, FRMPD4, MBTPS2, LTB4R2, UPRT, PLXNA3, ARHGAP6, CASK, AMMECR1, PIR, LDOC1, MAP7D2, CCDC169-SOHLH2, CALCA, EIF2S3, F8A1, GPR173, OPHN1, ZFX, VMA21, PEDS1-UBE2V1, KCNJ8, ZNF223, FXYD6-FXYD2, XKRX, SLC6A14, SYN1, SH3BGRL, TMEM185A, IDS, FAM156A, ARSL, PGAM2, CYTH2

Column: 41467_2020_18581_MOESM18_ESM.xlsx-eQTL_GWAS_overlap_r2-Unnamed_1
Caption: in culture that contrasted with those to which they had been habituated47 (Supplementary Data **16**)  Supplementary Data 16
Genes (29): IGF2BP2, SIX3, NKX6-3, WDR25, WARS1, MADD, GPSM1, ERAP2, ARPIN-AP3S2, KLHL42, TCF7L2, CARD9, AP3S2, POLR2A, HMG20A, KCNK17, STARD10, LNPEP, ADCY5, G6PC2, CAMK1D, SNX7, ITGB6, RDH5, SIX2, DGKB, UBE2E2, LARP6, DNLZ

Column: 41467_2020_18581_MOESM18_ESM.xlsx-eQTL_GWAS_overlap_r2-Unnamed_24
Caption: in culture that contrasted with those to which they had been habituated47 (Supplementary Data **16**)  Supplementary Data 16
Genes (21): SNX7, HMG20A, ARAP1, ADCY5, MADD, TCF7L2, SLC16A13, ANK1, ERAP2, G6PC2, RBMS1, DGKB, LARP6, KCNK16, KLHL42, GLS2, GPSM1, AP3S2, UBE2E2, WARS1, IGF2BP2

Column: 41467_2020_18581_MOESM18_ESM.xlsx-eQTL_GWAS_overlap_r2-DE_after_high_glucose_treatment_of_islets_from_normoglycemic_donors; 41467_2020_18581_MOESM18_ESM.xlsx-eQTL_GWAS_overlap_r2-ENSEMBL_ID
Caption: in culture that contrasted with those to which they had been habituated47 (Supplementary Data **16**)  Supplementary Data 16
Genes (28): AP3S2, SNX7, WDR25, MADD, STARD10, ITGB6, GPSM1, HMG20A, DGKB, CAMK1D, WARS1, POLR2A, KLHL42, LNPEP, DNLZ, RDH5, ERAP2, UBE2E2, KCNK17, G6PC2, SIX2, SIX3, ADCY5, IGF2BP2, LARP6, ARPIN-AP3S2, NKX6-3, TCF7L2

Column: 41467_2020_18581_MOESM18_ESM.xlsx-eQTL_GWAS_overlap_r2-Unnamed_39
Caption: in culture that contrasted with those to which they had been habituated47 (Supplementary Data **16**)  Supplementary Data 16
Genes (28): DGKB, CAMK1D, SNX7, LARP6, UBE2E2, ITGB6, WDR25, MADD, HMG20A, ERAP2, KCNK17, GPSM1, KLHL42, RDH5, CARD9, TCF7L2, ARPIN-AP3S2, NKX6-3, IGF2BP2, SIX3, AP3S2, LNPEP, G6PC2, WARS1, STARD10, SIX2, POLR2A, ADCY5

Column: 41467_2020_18581_MOESM10_ESM.txt--GeneName
Caption: stringent threshold of FDR < 5% (Supplementary Data 6) was at ADORA2B (P = 3.**8**)  Supplementary Data 8
Genes (210): PILRB, YWHAH, RCC1L, ZNG1A, MRPL14, AHCTF1, AP3S2, ZNF575, SMCO4, NARS2, ERV3-1, MTCL1, PRSS23, LRRC61, LGMN, ELP5, HDDC2, SYNM, REXO1, ZNF467, FAHD1, MTERF4, LRRFIP2, ZNF320, RUNDC3A, ZNF329, TNFRSF14, ELP2, OLA1, RPL31, GOLGA8A, TSGA10, SPG7, PRR4, NUDCD2, DEPDC5, TRIM9, TMED10, TPGS2, CEPT1, TIGD7, DNAJC15, IRAK1BP1, NECTIN2, VWDE, DRC8, DZIP3, METTL27, ERAP1, CPSF1, ELFN2, KLHDC4, LPP, IFI27L2, PNMA8A, HAP1, FLYWCH1, CBR1, UBQLN4, LRPAP1, WDR18, PTGFRN, ARSG, POLR3G, FILIP1, PCDHB16, ARL17A, PTK2, ACTR8, SIRPA, RAET1G, FUT2, PYROXD1, ADCY5, ADORA2B, TRIM66, S100A1, PON1, AS3MT, ZNF429, NIPAL4, HSD17B12, EPDR1, POLR2L, ZNF263, MSTO1, GSKIP, PHC1, INPP5B, RAP1GAP, CRYL1, NT5DC3, APBB1IP, POMZP3, SPSB2, SANBR, POLD3, ZNF589, CPNE3, MXRA7, NIPAL1, N4BP2L2, MPZL3, DAP, TCAF2, FAM131C, MPPE1, SPARCL1, CDC25A, GOLGA8B, SMARCE1, ZNF266, CHURC1, PEX6, ZP3, CAPN8, UGP2, TMEM45A, MZT2A, DRAM2, TRPC4, TEP1, CD151, INTS4, PRPH2, RPL9, RPS23, AMACR, SCML4, ZNF718, NBPF20, SRD5A3, PLCL1, ANXA2, ATP5MK, DDX11, CFAP44, ZNF100, RAI1, CX3CR1, ZNF519, ABHD12, MTRF1L, ZNF497, IFNAR2, CIAO3, AMIGO1, TMED6, LENG8, TRAPPC13, CENPV, LCA5L, KNSTRN, GFM1, PRR18, NTPCR, TANK, CLDN7, RPL8, AQP3, NBPF3, WARS1, LIAT1, ERAP2, TDRKH, EFNB3, TXNRD1, CLDN15, RGPD8, MED31, METTL18, SCAMP5, DEUP1, ZNF880, GSTT2, PCP4, HELB, RBL2, GSTO2, ZNF677, CFAP96, TBC1D17, STARD3NL, YBEY, HMG20A, MRPL43, CCDC85A, PILRA, NPIPA1, KIF26A, STING1, SMIM24, COX6C, ETFA, ACOT2, PRUNE2, LPIN1, RPSA, ARPIN-AP3S2, GAPDH, METTL25B, BTN3A3, CISD1, PRKRIP1, OR7D2, EFCAB11, AGAP9, MDGA1, SCAPER, EIF3F

Column: 41467_2020_18581_MOESM17_ESM.xlsx-Paper_revised-GWAS_Loci_by_Nearest_gene
Caption: with glycemic traits (4 were signals for both T2D and glycemic traits, Supplementary Data **15**)  Supplementary Data 15
Genes (42): FADS1, MARK3, HMGB1, DGKB, CTTNBP2, ZNF664, GPSM1, UBE2E2, JADE2, IGF2BP2, SLC12A8, PLEKHA1, NFAT5, HMG20A, SCD5, MADD, RFT1, WARS1, HAUS6, TCF7L2, AP3S2, FAM234A, ADRA2A, BOP1, MAP3K11, ZBED3, TLCD3B, ATP2A1, RNF6, MPHOSPH9, SLC7A7, GRB10, FARSA, IFT38, ELP1, RBMS1, CEP68, KLHL42, ADCY5, ANK1, ZBTB46, MTNR1B

Column: 41467_2020_18581_MOESM17_ESM.xlsx-Paper_revised-COLO_Gene
Caption: with glycemic traits (4 were signals for both T2D and glycemic traits, Supplementary Data **15**)  Supplementary Data 15
Genes (53): CTTNBP2, EIF3C, RFT1, ABCB9, KIFC2, SIX3, HMG20A, WWP2, HMGB1, STARD10, CEP68, UBE2E2, FADS1, ADRA2A, ITGB6, CAMK1D, SNAPC4, WARS1, ARPIN-AP3S2, SIX2, JADE2, FAM234A, GPSM1, PDE2A, KLHL42, TCF7L2, ALDOA, SLC7A7, YPEL3, GRB10, AP3S2, IFT38, SCD5, CARD9, DGKB, CTNNAL1, PLEKHA1, HAUS6, ADCY5, QSOX2, MARK3, MADD, RNF6, NKX6-3, IGF2BP2, DEUP1, DNLZ, CCDC92, GRB14, SLC12A8, PDE8B, GCDH, LTBP3

Column: 41467_2020_18581_MOESM17_ESM.xlsx-Paper_revised-RTC_Gene
Caption: with glycemic traits (4 were signals for both T2D and glycemic traits, Supplementary Data **15**)  Supplementary Data 15
Genes (44): PLEKHA1, WARS1, MADD, TCF7L2, DNLZ, AP3S2, FADS1, ITGB6, UBE2E2, YPEL3, DGKB, SIX3, ALDOA, HAUS6, GCDH, DEUP1, IGF2BP2, CTTNBP2, FAM234A, ABCB9, LTBP3, EIF3C, HMG20A, SLC12A8, CAMK1D, CCDC92, QSOX2, SIX2, ADRA2A, JADE2, CARD9, ADCY5, STARD10, NKX6-3, CEP68, MARK3, IFT38, RFT1, ARPIN-AP3S2, WWP2, KIFC2, RNF6, CTNNAL1, GPSM1

Column: 41467_2020_18581_MOESM17_ESM.xlsx-Paper_revised-Candidate_Genes
Caption: with glycemic traits (4 were signals for both T2D and glycemic traits, Supplementary Data **15**)  Supplementary Data 15
Genes (43): IFT38, CTNNAL1, RFT1, LTBP3, KLHL42, WWP2, MARK3, GRB10, SLC12A8, MADD, EIF3C, ADCY5, ADRA2A, DEUP1, IGF2BP2, TCF7L2, PLEKHA1, CTTNBP2, GPSM1, STARD10, JADE2, UBE2E2, SLC7A7, KIFC2, DGKB, CCDC92, PDE8B, HMGB1, ITGB6, CAMK1D, GRB14, GCDH, WARS1, FAM234A, HAUS6, ABCB9, SCD5, ALDOA, RNF6, CEP68, NKX6-3, HMG20A, FADS1
